Gene lists read by software from the paper's tables and supplementary files (Rummagene). Names were converted to human gene symbols, whatever the organism studied; row order is not kept.

Genes (6): CD24 CD34 CD44 NGFR PROM1 THY1
Column: pharmaceuticals-14-00060.nxml--Markers

Paper: PMC7828541
